Paper: PMC10308100
Source: Rummagene, which extracts columns of genes from supplementary tables. Genes are given as human symbols even where the study used another organism, and not in the table's order.

Column: mmc3.xlsx-ob_hyg_hyp_dys_summary_19jan202-Polypharmacological_target_Genes
Caption: Additional file 3Summary of targets identified for MetS (MS Excel)
Genes (32): INSR, PCSK1, AHSG, PPARG, MC4R, ZGLP1, GSK3B, PTPN22, ALDH2, ALB, LGALS1, PTX3, SLC30A8, AKT2, DPP4, AKT1, REN, FOXO1, DECR1, KLF15, HPGDS, NR3C2, RETN, DBP, RBP4, JAK2, PON1, SPARC, HMGB1, CNR1, BRD2, FMO3
